Paper: PMC7442487
Source: Rummagene, which extracts columns of genes from supplementary tables. Genes are given as human symbols even where the study used another organism, and not in the table's order.

Column: elife-54693-supp1.xlsx-plate_layout-Unnamed_8
Caption: See **Supplementary file 1**  Gene names (aliases) and primers
Genes (95): CREG1, VIM, CDKN2D, TERF2, IL1A, SERPINE1, PIK3CA, ING1, MYC, CCNE1, IGF1R, MAP2K3, CDK6, PCNA, GAPDH, NBN, CDK2, SOD1, CDC25C, SERPINB2, CDK4, CHEK2, TBX3, MAPK14, BCL2, CDKN2B, IRF5, SPARC, HSP90AA1, RBL2, CDKN2C, BCL2L2, CD44, ALDH1A3, AKT1, PTEN, CDKN1C, NOX4, THBS1, FN1, ABL1, TERT, ERBB2, GSK3B, MDM2, IFNG, IRF3, TP53BP1, IGFBP5, GLB1, IL6, TWIST1, CCNB1, CCNA2, BCL2L1, ETS2, TBX2, PRKCD, COL3A1, CEBPB, CDKN1A, ATM, MORC3, CCND1, SOD2, ID1, CDKN2A, TGFB1I1, NTRK3, ETS1, IGFBP3, PLAU, RBL1, NFKB1, MAP2K1, HIF1A, MAP2K6, BMI1, HRAS, RB1, CDKN1B, IGF1, E2F3, ROS1, COL1A1, CITED2, IRF7, IGFBP7, TP53, EGR1, TGFB1, CHEK1, E2F1, CALR, SIRT1

Column: elife-54693-fig3-data1.xlsx-Figure_3A-b-Unnamed_1
Caption: Excel file containing the meausres for the selected and significantly SASPs factors measured using cytokine array and Luminex analysis in NP pellets media following the treatment with RG-7112 and o-Vanilin
Genes (5): CCL5, CCL22, CCL11, CCL26, CCL7

Column: elife-54693-fig3-data1.xlsx-Figure_3A-c-Unnamed_2
Genes (5): CXCL10, CX3CL1, CXCL1, CXCL9, CXCL13

Column: elife-54693-fig3-data1.xlsx-Figure_3A-d-Unnamed_1
Genes (6): FGF4, IGFBP4, EGF, HGF, VEGFA, KITLG

Column: elife-54693-fig3-data1.xlsx-Figure_3A-e-Unnamed_0
Genes (36): IL6, CCL13, CXCL1, IL3, EGF, TNF, CCL2, CXCL13, IGFBP4, TPO, CCL7, FGF7, FGF6, CX3CL1, IGFBP3, CXCL10, CCL23, CXCL9, KITLG, TNFRSF11B, FGF9, CCL26, OSM, CCL22, CCL5, LIF, PGF, FGF4, IL15, IL7, CCL8, TIMP2, CCL11, HGF, IL16, IFNG

Column: elife-54693-fig5-data1.xlsx-Figure_5A-Unnamed_0; elife-54693-fig5-data1.xlsx-Figure_5A-Unnamed_6; elife-54693-fig5-data1.xlsx-Figure_5B-Unnamed_1; elife-54693-fig5-data1.xlsx-Figure_5B-Unnamed_7
Caption: Excel file containing the meausres of the significantly changed SASP factors measured using cytokine array and Luminex analysis in vehicle, RG-7112 and o-Vanilin disc media before and after the injection
Genes (10): CXCL6, CXCL9, IL7, CCL2, IL6, TNFRSF11B, CCL24, NTF3, CCL22, CXCL1

Column: elife-54693-fig5-figsupp1-data1.xlsx-Figure_S4A-Unnamed_0; elife-54693-fig5-figsupp1-data1.xlsx-Figure_S4A-Unnamed_6; elife-54693-fig5-figsupp1-data1.xlsx-Figure_S4B-Unnamed_0; elife-54693-fig5-figsupp1-data1.xlsx-Figure_S4B-Unnamed_6; elife-54693-fig5-figsupp1-data1.xlsx-Figure_S4C-Unnamed_0; and 3 more
Caption: Excel file containing the complete list of SASP factors measured by cytokine arrays and the non-significantly regulated factors measured by Luminex assay in the pre and post media of injected discs
Genes (56): IL10, GDNF, CCL7, IL6, FGF9, TIMP2, FGF6, NTF4, FGF4, IL2, CXCL13, BDNF, CCL22, CCL13, IL15, CCL17, TNFRSF11B, TPO, IL16, CCL23, TIMP1, CCL26, CCL4, PPBP, KITLG, EGF, TNF, IL7, LIF, CXCL5, LTA, NTF3, IL3, CCL2, CCL5, IL5, IFNG, IL13, IGFBP3, IGFBP4, CCL8, FGF7, OSM, CCL1, CXCL9, CCL11, HGF, MIF, CXCL6, CX3CL1, CCL24, CXCL10, CXCL1, PGF, IL4, IGFBP1
